Paper: PMC9563009
Source: Rummagene, which extracts columns of genes from supplementary tables. Genes are given as human symbols even where the study used another organism, and not in the table's order.

Column: v1.xml-Table_I-Gene_symbol
Genes (37): FOXP3 CAMK2D GFI1 STK17B HPGD RAB27B NSMCE1 RAB30 PTGER2 DACT1 SOCS2 CEACAM1 ITK DPP4 NDFIP2 CSF1 LIF ALOX5 SPINT2 IL17RB IMMT SLC39A8 CCL1 PLXDC1 SNTB1 CASP3 IL13 HIPK2 NCOA3 CD200R1 CISH IL5 ID2 MAL BCL2 RAP1A SLC37A3
